Gene lists read by software from the paper's tables and supplementary files (Rummagene). Names were converted to human gene symbols, whatever the organism studied; row order is not kept.

Genes (12): JUNB LRRC49 ATP4B RPS18 PDCD1 CACNB2 PCYT2 ARPC5 OR10H3 ELOC RUNX1 CNOT6L
Column: medi-104-e44002-s001.xlsx-Supplementary_table_6-Gene_646

Genes (12): SELL SLC36A2 FRS2 RPS28 ADAM10 PSMD4 NLRP3 CYP2R1 OR10H2 INTS12 LY96 KSR2
Column: medi-104-e44002-s001.xlsx-Supplementary_table_6-Gene_647

Genes (13): TUBA4B OR52A5 BCL2L1 PSMB4 PSMB9 KIR2DL4 SPTBN5 PIP5K1C PSMA8 NCSTN SCN3B CASP6 TRDN
Column: medi-104-e44002-s001.xlsx-Supplementary_table_6-Gene_648

Genes (12): FCGR3B CYP4F2 LEF1 FGG RPL27A GNG2 NCR1 OR1A1 PPIL3 BTG2 ADAMTS1 TTLL7
Column: medi-104-e44002-s001.xlsx-Supplementary_table_6-Gene_649

Genes (12): MAPK7 CLCNKA FGA GPAT2 RABGGTB AEBP2 OR1A2 MAPKAPK2 ADAMTS5 ISY1 HLA-DRB3 MED8
Column: medi-104-e44002-s001.xlsx-Supplementary_table_6-Gene_650

Genes (13): PPP1CC FGB RAB1A HBB DKK2 PIGR TPCN1 AGRP OR8I2 PLIN1 NSUN6 HLA-DRB1 SNRPF
Column: medi-104-e44002-s001.xlsx-Supplementary_table_6-Gene_651

Genes (13): CTSE CACNG2 OR4C11 CTSS CIDEC CYP2U1 PREB ZNF230 PIK3CD RXRA TDG RPL36A GYPB
Column: medi-104-e44002-s001.xlsx-Supplementary_table_6-Gene_652

Genes (13): NUP58 OR8U1 INSIG1 S100A11 RASGRP4 SLC16A1 KCNJ11 SMAD3 FBXO11 ZNF222 PPIA SELENOP RPP21
Column: medi-104-e44002-s001.xlsx-Supplementary_table_6-Gene_653

Genes (12): OR4X2 CYP4F8 BCL2 SLC7A7 ACTR1A RPL13 PGLYRP4 PWP2 ATP13A5 ASB13 ZNF221 TARBP2
Column: medi-104-e44002-s001.xlsx-Supplementary_table_6-Gene_654

Genes (12): NUP205 CYP4F3 STAMBPL1 APOBEC3C TRPV2 IFNB1 S100A9 EVL CXCR6 ZNF233 NABP2 CACNB3
Column: medi-104-e44002-s001.xlsx-Supplementary_table_6-Gene_655

Genes (13): PIK3AP1 PPARA S100A12 ADAMTS14 CLCN1 LYN ZNF235 KMT2D OR10V1 SIAH1 SMARCC2 TRMT9B CCL11
Column: medi-104-e44002-s001.xlsx-Supplementary_table_6-Gene_656

Genes (13): TUBB3 UTP14C PRKAR1B CYP4A11 CXCR1 OR5A1 ELMO1 ANAPC7 TUBA1A ZNF740 NR2F6 PRL BARD1
Column: medi-104-e44002-s001.xlsx-Supplementary_table_6-Gene_657

Genes (13): SLC26A2 BOP1 ARPC2 G6PD TUBA1C RB1 HLA-DQA1 SLC38A3 AKR1C1 ITGB3 USP8 OR5A2 ISG20
Column: medi-104-e44002-s001.xlsx-Supplementary_table_6-Gene_658

Genes (13): AP2A1 KLK5 SETD1B COPS4 RBM8A PECAM1 ZNF208 CIDEC GNB2 IL16 RASA2 NFASC SLC24A5
Column: medi-104-e44002-s001.xlsx-Supplementary_table_6-Gene_659

Genes (13): ZNF761 OR5B12 DYNC1H1 KLK13 TUBB8 RASGRP1 AGMO VPS37A SEC31A RPL17 ESR2 MNDA HBA2
Column: medi-104-e44002-s001.xlsx-Supplementary_table_6-Gene_660

Genes (12): OR5B2 KRT80 PLA2G4E NUP54 IFI16 NXF2 ADAMTS3 SLC4A5 ZNF714 TCF12 CCL19 SRC
Column: medi-104-e44002-s001.xlsx-Supplementary_table_6-Gene_661

Genes (13): PSMD12 APOD GTF2A2 OR9I1 NXF2B PLA2G2A KRT1 CFL1 USO1 H3C8 MED27 AIM2 ADAMTSL3
Column: medi-104-e44002-s001.xlsx-Supplementary_table_6-Gene_662

Genes (13): PSMD6 MYD88 GNG12 RYR1 ZNF394 GTF2H5 ANGPTL4 SKIC8 FGF18 ADRA2B SEC24B ASAH2 FBXL22
Column: medi-104-e44002-s001.xlsx-Supplementary_table_6-Gene_663

Genes (12): INSL5 RPL30 PTX3 EVPL ATP2A1 POM121C RELA ZNF333 TTLL8 MIB2 SUMO2 PML
Column: medi-104-e44002-s001.xlsx-Supplementary_table_6-Gene_664

Genes (13): FANCI HK1 DGKK MAP3K11 ATG7 DCP1A RNF185 PPBP MAML1 SLC6A9 KRT24 PLA2G2E OR9G4
Column: medi-104-e44002-s001.xlsx-Supplementary_table_6-Gene_665

Genes (13): CXCL1 WNK3 SAA1 OR5AR1 PDCD1LG2 ALG10 ZNF710 H3C6 MTF1 BAG4 CWC25 POLR2G PSMC2
Column: medi-104-e44002-s001.xlsx-Supplementary_table_6-Gene_666

Genes (13): GYG1 PSMD1 ETFBKMT SEC13 RPSA DHX38 HACD4 H3C11 SLC30A10 NOL12 ZNF382 OR5AP2 PLCG2
Column: medi-104-e44002-s001.xlsx-Supplementary_table_6-Gene_667

Genes (13): STAT5B PEX5 TRPV1 LIPI ZFYVE9 PSMB3 OR8J1 POLR2H DNM3 ZNF577 H3C1 CTNNB1 ZFHX3
Column: medi-104-e44002-s001.xlsx-Supplementary_table_6-Gene_668

Genes (12): AKR1C3 LOC102723407 ORAI1 PRKCD ITGA5 SLC39A10 RBPJ OR5T3 SPTBN2 NRG1 TDG ZSCAN32
Column: medi-104-e44002-s001.xlsx-Supplementary_table_6-Gene_669

Genes (13): ZNF385A PTF1A PIK3R6 S100P OR10H5 PITPNA THEM5 DDX52 KIT NUP58 PDPK1 TUBA3C AP2A1
Column: medi-104-e44002-s001.xlsx-Supplementary_table_6-Gene_670

Genes (13): PELI3 PPP1CA CARD11 GALNT6 BRAF CAMP H3C7 SCN11A MRM1 ZNF75A NCOR1 SLC25A29 PIK3R4
Column: medi-104-e44002-s001.xlsx-Supplementary_table_6-Gene_671

Genes (12): LGI3 APEH RAB20 GK2 IL20RB ZNF287 LRRC8B PDE3A RPS4Y2 SLC34A2 TAL1 HLA-DRB5
Column: medi-104-e44002-s001.xlsx-Supplementary_table_6-Gene_672

Genes (12): TAF4B SH2D1B H3C10 PRKAA2 DUSP7 CUL4A HRAS ACAN RASGRP1 ABCB8 HJV NCOR2
Column: medi-104-e44002-s001.xlsx-Supplementary_table_6-Gene_673

Genes (12): PRELID3A CDC25C COL3A1 KLHL9 TLR3 OR10AD1 SPTSSB RBBP4 BTC DENND1B PSMD12 MDGA2
Column: medi-104-e44002-s001.xlsx-Supplementary_table_6-Gene_674

Genes (12): LEAP2 COG8 CALM1 RPRD1A GM2A NRG2 PDE12 SLC22A4 CCL19 ZNF496 DCAF5 GFRA2
Column: medi-104-e44002-s001.xlsx-Supplementary_table_6-Gene_675

Genes (12): CGAS DPY30 RAG2 TP53 AP1G2 SLC2A7 STAT3 ACSL5 RAB15 FGF17 OR4D9 SMURF1
Column: medi-104-e44002-s001.xlsx-Supplementary_table_6-Gene_676

Genes (12): MTOR VAMP2 FABP5 OR5B3 GDNF EIF4A3 SERPINA10 SLC22A5 ADAMTS4 TRAF6 H3-3A FITM2
Column: medi-104-e44002-s001.xlsx-Supplementary_table_6-Gene_677

Genes (12): OR10W1 SLC2A10 SLC22A5 ERCC3 PSMD2 ALG8 RPTOR CD247 AP4M1 BRI3 COL4A3 WDR20
Column: medi-104-e44002-s001.xlsx-Supplementary_table_6-Gene_678

Genes (12): CBX8 UBE2J1 GRK2 SV2A CTSB PTPN2 FABP12 UBA52 SLC28A3 TGFA GCNT3 MAP2K1
Column: medi-104-e44002-s001.xlsx-Supplementary_table_6-Gene_679

Genes (12): HLCS CD3E DEFA5 FAR1 VPS52 UPF3A ZNF750 HIPK1 RXFP4 COMMD4 SLC9A8 CLCF1
Column: medi-104-e44002-s001.xlsx-Supplementary_table_6-Gene_680

Genes (11): PSMD4 SLC22A12 DEFA4 EFNA1 CBX4 ADCY5 PSAP UBE2Q2 YES1 LTN1 IHH
Column: medi-104-e44002-s001.xlsx-Supplementary_table_6-Gene_681

Genes (12): PSMB4 CYSLTR1 SMAD4 SLC22A6 KIF4B ELOVL2 HDAC11 GRIN1 DEFA6 SKIC8 ASB12 PTK2
Column: medi-104-e44002-s001.xlsx-Supplementary_table_6-Gene_682

Genes (12): PMAIP1 TALDO1 SPG7 KIFC1 CTLA4 SPON2 NCOA2 SCN9A OR10K1 DEFB1 CAPZA2 HSD17B11
Column: medi-104-e44002-s001.xlsx-Supplementary_table_6-Gene_683

Genes (12): TXNRD1 SAA1 MB SDC2 USP3 ERBB2 RPS6KA3 NOS3 TXNDC5 CTBP1 RYBP DZIP3
Column: medi-104-e44002-s001.xlsx-Supplementary_table_6-Gene_684

Genes (11): JUN SYK NFIC COX18 PJA2 SLC29A3 SPRR1B PML XCR1 AKR1C4 FAM131B
Column: medi-104-e44002-s001.xlsx-Supplementary_table_6-Gene_685

Genes (11): FCGR3A ZIM3 GNE IL17RA ASPH NCOA6 SPRR1A PSMD6 CCR9 ADAMTS17 PRKACG
Column: medi-104-e44002-s001.xlsx-Supplementary_table_6-Gene_686

Genes (11): HLA-DOA ECI2 PLN GPRC6A LMAN1L HGSNAT ROBO1 GRB2 ZFP14 PF4 ADAMTS13
Column: medi-104-e44002-s001.xlsx-Supplementary_table_6-Gene_687

Genes (11): MFGE8 TAS1R1 SIRT3 ONECUT1 SLC34A3 UBE2N CYBB SHC1 TOPBP1 OXCT2 HLA-DMA
Column: medi-104-e44002-s001.xlsx-Supplementary_table_6-Gene_688

Genes (11): LMNA DNMT3L OR1L1 RYR2 ST8SIA2 ATP7A SH2B1 WNT10B PSMB8 GK MEAF6
Column: medi-104-e44002-s001.xlsx-Supplementary_table_6-Gene_689

Genes (11): VCP CCR5 AKT1 ERBB4 POLR2H NET1 FURIN ALCAM TAP2 INPP5F CALM1
Column: medi-104-e44002-s001.xlsx-Supplementary_table_6-Gene_690

Genes (11): RFC4 SREBF2 PMM2 FGFR4 HOXD4 LPA CARM1 GNG5 PTPN11 HLA-DRA SUGT1
Column: medi-104-e44002-s001.xlsx-Supplementary_table_6-Gene_691

Genes (12): HLA-DQB1 SGMS1 BTNL2 MBL2 ARPC4 PBRM1 UBB CHST4 CYP11B1 ADCY6 PSMB6 SLC9A6
Column: medi-104-e44002-s001.xlsx-Supplementary_table_6-Gene_692

Genes (12): ABCA4 CD300LD OR2Y1 ZNF473 HSD3B1 ADAMTS18 ARPC1A FABP4 CPSF4 RNASE7 ZNF691 CIITA
Column: medi-104-e44002-s001.xlsx-Supplementary_table_6-Gene_693

Genes (11): PSMC3 TRHR NCR3 SLC5A3 SEMA3E ZNF614 H2AZ1 PAK2 HSD3B2 MBTPS1 VPS28
Column: medi-104-e44002-s001.xlsx-Supplementary_table_6-Gene_694

Genes (12): ARFGAP3 NEU4 SOX2 CMKLR1 RPL8 MICB RYR3 BTRC KRT8 MTF2 RPS2 ZNF589
Column: medi-104-e44002-s001.xlsx-Supplementary_table_6-Gene_695

Genes (11): OR7D4 ATRIP MAML1 HLA-C PSMB8 COPS3 CCT2 AWAT1 TNFSF15 ZNF697 KRT78
Column: medi-104-e44002-s001.xlsx-Supplementary_table_6-Gene_696

Genes (11): KRT86 PSMA5 NAPEPLD PITX2 HRAS HSD17B8 RNF5 UBA7 LILRB3 C2 ARSG
Column: medi-104-e44002-s001.xlsx-Supplementary_table_6-Gene_697

Genes (11): RXRG PTRH2 PSMC2 KRT75 PLD4 IFNL1 PCP2 HLA-E SLC44A4 RXRB HAND2
Column: medi-104-e44002-s001.xlsx-Supplementary_table_6-Gene_698

Genes (12): TRIM39 FZD4 KRT6C KPNA2 GALNT1 STON1 AGPAT1 MAPK7 RICTOR AP2M1 ABCF1 POU2F1
Column: medi-104-e44002-s001.xlsx-Supplementary_table_6-Gene_699

Genes (11): SLC44A4 FDXR ARRB2 CLEC4E SLC35B4 KRT4 CSF1R MAEL HLA-G IL3 ADGRE1
Column: medi-104-e44002-s001.xlsx-Supplementary_table_6-Gene_700

Genes (11): HLA-F CSF2 CLEC4D NEU1 OR9G1 ASGR1 KRT74 EPGN RPL26 PSMB10 NR1I3
Column: medi-104-e44002-s001.xlsx-Supplementary_table_6-Gene_701

Genes (12): OR5M3 CITED2 TP53 HSP90B1 RPL29 KRT72 DCTN1 RORC NDN CSNK2B HBA1 TUBA4B
Column: medi-104-e44002-s001.xlsx-Supplementary_table_6-Gene_702

Genes (11): ANXA2 CTSK FABP9 ATP10A RAB40B ZNF12 SERPINB12 PSMB10 KRT83 P2RY14 SYVN1
Column: medi-104-e44002-s001.xlsx-Supplementary_table_6-Gene_703

Genes (11): CPT1B LCK OR5J2 CDH2 HLA-B HEY1 ASIC3 INTS7 CSNK1D B2M LRP5
Column: medi-104-e44002-s001.xlsx-Supplementary_table_6-Gene_704

Genes (12): ARSH FOXA3 TAF1A ZNF704 ANPEP BOLA2 FN3KRP OR10AG1 FGF19 LCAT HBB HLA-A
Column: medi-104-e44002-s001.xlsx-Supplementary_table_6-Gene_705

Genes (11): RPS9 OR4S2 ARL2 FOXK2 STAT6 SDC3 ACOT6 SMYD2 TRIM71 GBP6 HNF4G
Column: medi-104-e44002-s001.xlsx-Supplementary_table_6-Gene_706

Genes (10): MX2 CBX8 BPIFB6 MED30 TECRL RTP1 NCSTN NRTN VDAC1 TP53BP2
Column: medi-104-e44002-s001.xlsx-Supplementary_table_6-Gene_707

Genes (11): CDK5 CBX4 ATP6V1G2 H3C13 OR2T1 KRT19 GATAD2B CAPN2 PLPP6 CRK CHMP4A
Column: medi-104-e44002-s001.xlsx-Supplementary_table_6-Gene_708

Genes (11): OR10P1 COX6C HACD2 NOD2 KRT15 INS MBD1 PHB2 IFNL2 INTS3 NUP35
Column: medi-104-e44002-s001.xlsx-Supplementary_table_6-Gene_709

Genes (11): PARP1 KRT38 LPL SMAD4 LPO HP DDI2 ERCC3 YWHAZ TBK1 SACM1L
Column: medi-104-e44002-s001.xlsx-Supplementary_table_6-Gene_710

Genes (11): LTC4S CUX1 OR52W1 CYB5R5 FBXO15 TP53INP1 LBR KRTAP4-4 RAB4B TGFA ACTG1
Column: medi-104-e44002-s001.xlsx-Supplementary_table_6-Gene_711

Genes (11): HEXA FXYD7 IGFBP4 PNLIP KRT13 IRAK1 LAIR1 TUBB3 WRN FZD5 RPS27A
Column: medi-104-e44002-s001.xlsx-Supplementary_table_6-Gene_712

Genes (11): KRT9 CSF1 PPP1CB TUBB8 P2RY2 ANTXR2 UBA52 TPGS1 UCMA EEF2 SNRPG
Column: medi-104-e44002-s001.xlsx-Supplementary_table_6-Gene_713

Genes (11): NUDT19 TAF3 FEM1A OR4B1 KRT1 HPR DUSP8 KRT20 ZNF514 IHH PSMB11
Column: medi-104-e44002-s001.xlsx-Supplementary_table_6-Gene_714

Genes (11): APP CD300A CPNE1 TSC1 TGFBR2 KRT27 ZC3H8 CALCB DYNLL2 SOCS3 SLC26A6
Column: medi-104-e44002-s001.xlsx-Supplementary_table_6-Gene_715

Genes (11): GHDC USP18 HDAC11 POLR2D SAE1 PIP4P1 APOC2 MC5R STARD10 GJA5 DSCAM
Column: medi-104-e44002-s001.xlsx-Supplementary_table_6-Gene_716

Genes (11): E2F7 PSMB9 SEC22B ADAMTS10 OR11H4 PPT2 TRAT1 NLRC3 SIGIRR HSPD1 PIK3CD
Column: medi-104-e44002-s001.xlsx-Supplementary_table_6-Gene_717

Genes (10): SLC2A2 AQP1 FANCD2 HDAC3 PSMC3 CERS1 PSMB6 OR4D11 IFITM2 FTH1
Column: medi-104-e44002-s001.xlsx-Supplementary_table_6-Gene_718

Genes (10): BRD7 PEX14 CTNNB1 CNOT9 GNG10 RPS21 RPL22L1 OR11H6 CPTP IL3RA
Column: medi-104-e44002-s001.xlsx-Supplementary_table_6-Gene_719

Genes (11): OR4K17 COX11 EAF1 TBC1D3 ICOS SOCS1 FADD RPS7 AKR1B15 HBB WDTC1
Column: medi-104-e44002-s001.xlsx-Supplementary_table_6-Gene_720

Genes (11): OR10H4 ATP6V1E2 BCL10 ALB GK3 PAFAH1B2 ZNF202 ZNF660 MAPK11 RAB7B PRNP
Column: medi-104-e44002-s001.xlsx-Supplementary_table_6-Gene_721

Genes (10): GAP43 PSMD6 NR1I2 TAF10 ACBD6 NKIRAS2 OR51B6 IFNLR1 CCN1 ASIC5
Column: medi-104-e44002-s001.xlsx-Supplementary_table_6-Gene_722

Genes (10): KPNA7 EAF2 PIGK LMO1 OR4L1 RAB31 LCE1D CYP21A2 SLC5A8 ADAMTS9
Column: medi-104-e44002-s001.xlsx-Supplementary_table_6-Gene_723

Genes (10): MUC1 FIP1L1 FXYD1 RPL9 CEBPB GPX1 PSMA5 OR4K13 POLR3D PRKCB
Column: medi-104-e44002-s001.xlsx-Supplementary_table_6-Gene_724

Genes (10): AHCYL1 CAMK2D GYG1 RND1 DCAF6 IRF7 APOC4 ZNF3 ACAD11 OR4F21
Column: medi-104-e44002-s001.xlsx-Supplementary_table_6-Gene_725

Genes (10): COP1 TNIP2 P4HB SLC6A20 UGT1A9 OR4K5 CCNA2 SLC6A14 COL6A5 ZNF606
Column: medi-104-e44002-s001.xlsx-Supplementary_table_6-Gene_726

Genes (10): SKP2 OR4N2 USP21 MAP2K1 PISD PIP4K2C POLR2H CFL1 PSMB3 PSMD13
Column: medi-104-e44002-s001.xlsx-Supplementary_table_6-Gene_727

Genes (10): BRWD1 HEYL RPL38 GPIHBP1 PLK2 PIGM OR4M1 YWHAB PI4KA RAB24
Column: medi-104-e44002-s001.xlsx-Supplementary_table_6-Gene_728

Genes (9): BDP1 OR5AN1 RPL39L RARG NRG3 PGM2 SMAD3 AMACR ADAMTSL4
Column: medi-104-e44002-s001.xlsx-Supplementary_table_6-Gene_729

Genes (9): RFT1 IFIT1 KRT2 GTF2H2 GNG7 CDK12 DECR2 RNASE2 DTL
Column: medi-104-e44002-s001.xlsx-Supplementary_table_6-Gene_730

Genes (9): ZNF300 CDC25A RNASE3 PLA2G4B OR4C5 IFITM1 RAB13 RELA ZNF23
Column: medi-104-e44002-s001.xlsx-Supplementary_table_6-Gene_731

Genes (9): OR4C3 HTD2 AGGF1 GALNT2 PTK2 ABLIM3 ZNF226 H2BC1 IRS2
Column: medi-104-e44002-s001.xlsx-Supplementary_table_6-Gene_732

Genes (9): LIPM ARF1 ZNF180 PTAFR OR4S1 FDX2 RICTOR RSPO3 RASA3
Column: medi-104-e44002-s001.xlsx-Supplementary_table_6-Gene_733

Genes (9): TLR3 ZNF668 TPTE RNASE6 OR4X1 EGFR DAG1 CNIH3 EDARADD
Column: medi-104-e44002-s001.xlsx-Supplementary_table_6-Gene_734

Genes (8): PARP1 MUC15 GATAD2A PIK3R6 KPNA4 IGFBP3 SLC6A18 INSM1
Column: medi-104-e44002-s001.xlsx-Supplementary_table_6-Gene_735

Genes (9): PDIA6 AGPAT2 SLC35A1 PIP4K2B IGFBP1 IFNA10 ZNF641 DAB1 OR51V1
Column: medi-104-e44002-s001.xlsx-Supplementary_table_6-Gene_736

Genes (8): TRIM56 KMT2D CAMKMT TNFRSF4 ZNF92 SRD5A2 RPS14 PSMD1
Column: medi-104-e44002-s001.xlsx-Supplementary_table_6-Gene_737

Genes (9): TNFRSF18 RPS27A OR52E2 ACACA HEY1 JUP HDAC8 MUC17 ZNF610
Column: medi-104-e44002-s001.xlsx-Supplementary_table_6-Gene_738

Genes (9): FGF3 MUC3A ZNF157 ASXL2 OR51L1 SPTBN2 SHH LOC102723407 ZNF528
Column: medi-104-e44002-s001.xlsx-Supplementary_table_6-Gene_739

Genes (8): ISG15 KRT28 ST6GAL2 KRABD4 ZNF701 CHMP4C ITGAM OR51G2
Column: medi-104-e44002-s001.xlsx-Supplementary_table_6-Gene_740

Genes (8): SBSPON ZNF558 IFNA2 OR51A7 GUSB ZNF41 HOXB2 THSD7B
Column: medi-104-e44002-s001.xlsx-Supplementary_table_6-Gene_741

Genes (8): SPRED3 CDK5 OR51T1 TRAPPC1 TAF1 PRDX2 RGMB GALNT13
Column: medi-104-e44002-s001.xlsx-Supplementary_table_6-Gene_742

Genes (7): METTL21A ZNF711 GLB1 FZD6 PITPNA MAOA MLST8
Column: medi-104-e44002-s001.xlsx-Supplementary_table_6-Gene_743

Genes (9): CRH UBB SUMF1 PSIP1 OR51S1 NRAS RPL4 HMGB1 ZNF597
Column: medi-104-e44002-s001.xlsx-Supplementary_table_6-Gene_744

Genes (9): POLR2G LEP POLR2K FOS IL1RAP UBAP1 OR51F2 COPS7B CHUK
Column: medi-104-e44002-s001.xlsx-Supplementary_table_6-Gene_745

Genes (9): SIPA1 RAB5A HLA-DRB3 CD14 OR2T35 RPL15 ABCA1 NFIB CTNNB1
Column: medi-104-e44002-s001.xlsx-Supplementary_table_6-Gene_746

Genes (9): PA2G4 CDKN2B LAT HRAS OR14C36 DDIT4 HGSNAT GMPPA HLA-DRB1
Column: medi-104-e44002-s001.xlsx-Supplementary_table_6-Gene_747

Genes (9): KLRK1 DSG4 CNTN4 CDKN2A VCP OR2M7 PPIA OSCAR RBPJ
Column: medi-104-e44002-s001.xlsx-Supplementary_table_6-Gene_748

Genes (9): IFI30 CEACAM3 DYNC1LI1 PSMD2 GTF2A1 RPS6KA3 POM121 BMI1 NR6A1
Column: medi-104-e44002-s001.xlsx-Supplementary_table_6-Gene_749

Genes (9): OR2T12 KCTD6 MED16 SURF1 FPR2 RPL10L PTPN1 PPP3R1 POMGNT2
Column: medi-104-e44002-s001.xlsx-Supplementary_table_6-Gene_750

Genes (9): SMAD2 MOBP PRTN3 FPR1 RPL36AL UBA52 OR2T33 GTF3C5 UBA3
Column: medi-104-e44002-s001.xlsx-Supplementary_table_6-Gene_751

Genes (9): PSMB11 NR1I2 PIK3R4 OR2AJ1 ATP6V0E2 NOTCH1 CLTB ING5 TAF3
Column: medi-104-e44002-s001.xlsx-Supplementary_table_6-Gene_752

Genes (9): LPL NRBF2 PSMC3 FGF16 HLA-DPB1 PRKCE NICN1 ING2 FZD8
Column: medi-104-e44002-s001.xlsx-Supplementary_table_6-Gene_753

Genes (8): ZNF30 MUC4 MUC7 MMP1 SLC6A5 DRAP1 OR2T8 POLR3A
Column: medi-104-e44002-s001.xlsx-Supplementary_table_6-Gene_754

Genes (9): AHSG KIF4B SPRED1 NF1 CAMK2G E2F6 GPR4 LRG1 TUBB6
Column: medi-104-e44002-s001.xlsx-Supplementary_table_6-Gene_755

Genes (9): ANK2 GAA YES1 ADAMTS15 HLA-DQA1 MECP2 TCF7L2 HLA-DRB4 OR2G3
Column: medi-104-e44002-s001.xlsx-Supplementary_table_6-Gene_756

Genes (9): TAF5 OR2G2 CANT1 AMN HLA-DPA1 CDK5R1 KPNA5 AR CCNA2
Column: medi-104-e44002-s001.xlsx-Supplementary_table_6-Gene_757

Genes (8): PGAM1 TAPBP FLNA ZNF214 GRIN1 ZNF354A AVPR1A OR2B11
Column: medi-104-e44002-s001.xlsx-Supplementary_table_6-Gene_758

Genes (8): HLA-DQB2 BTRC IFNL3 SCN4B ZNF215 ADAMTS16 POLR1C PRELID1
Column: medi-104-e44002-s001.xlsx-Supplementary_table_6-Gene_759

Genes (9): GRB2 FRS2 KBTBD13 WIPF2 GPRIN1 SKP2 SRC DSCAML1 CNOT12
Column: medi-104-e44002-s001.xlsx-Supplementary_table_6-Gene_760

Genes (9): SSRP1 CUL5 H3C12 HLA-DQA2 GPR150 BCL2L1 NR0B1 FEM1C RPS6KA3
Column: medi-104-e44002-s001.xlsx-Supplementary_table_6-Gene_761

Genes (9): TAF10 OR2D3 ASB14 CHD9 SESN3 FGG COMMD10 CRADD PSMD12
Column: medi-104-e44002-s001.xlsx-Supplementary_table_6-Gene_762

Genes (9): HTR1A TBL1XR1 RPL27A INTS4 ADAMTS19 SIN3A KLHL41 IL27 FGA
Column: medi-104-e44002-s001.xlsx-Supplementary_table_6-Gene_763

Genes (8): RPLP2 FGB TNIP1 B2M ZNF764 SYNGAP1 UCN3 ATM
Column: medi-104-e44002-s001.xlsx-Supplementary_table_6-Gene_764

Genes (8): LAMTOR1 ZNF747 AP1G1 DEFB4A JUN KLHL3 PELI1 OR6B3
Column: medi-104-e44002-s001.xlsx-Supplementary_table_6-Gene_765

Genes (9): GPR35 LILRA4 MTA2 RASGRP4 CHD3 YWHAB H3C4 POLR2L H2BC1
Column: medi-104-e44002-s001.xlsx-Supplementary_table_6-Gene_766

Genes (8): BCL2 TAS1R2 CPSF7 GRB2 SHPRH PDGFA SMAD3 YWHAG
Column: medi-104-e44002-s001.xlsx-Supplementary_table_6-Gene_767

Genes (9): CHEK1 OR13D1 LILRA2 IGFBP3 SERPINB2 ZNF778 PHB1 RPS27 IFNB1
Column: medi-104-e44002-s001.xlsx-Supplementary_table_6-Gene_768

Genes (9): SPINK6 TMEM219 PSMB9 GOLGA2 ZNF212 SPTAN1 C3AR1 HTR1F IGFBP1
Column: medi-104-e44002-s001.xlsx-Supplementary_table_6-Gene_769

Genes (8): NKIRAS1 ASB15 SLC27A4 ZNF282 SAP18 GPC5 TUBAL3 REG3A
Column: medi-104-e44002-s001.xlsx-Supplementary_table_6-Gene_770

Genes (9): KIR3DL2 OR9A2 CDK1 IFNA1 ORMDL3 AGBL3 SUZ12 PIP4K2A RPL13
Column: medi-104-e44002-s001.xlsx-Supplementary_table_6-Gene_771

Genes (8): HTR1D EEF2 IRAK4 CDH4 UBB MALT1 FOXO1 ASB10
Column: medi-104-e44002-s001.xlsx-Supplementary_table_6-Gene_772

Genes (8): DAND5 UBC AZU1 HLA-DOB RAB19 FOS GPHB5 CD320
Column: medi-104-e44002-s001.xlsx-Supplementary_table_6-Gene_773

Genes (8): PTPN11 GRM8 CLEC7A PRDX2 RAB41 CSF2RA SMAD1 THRB
Column: medi-104-e44002-s001.xlsx-Supplementary_table_6-Gene_774

Genes (7): SPRED2 CLEC12A OGT OR2AP1 GATA2 MLST8 RAD9B
Column: medi-104-e44002-s001.xlsx-Supplementary_table_6-Gene_775

Genes (8): ABCA3 GPC3 HLA-DRB5 POU4F2 RNF34 OR6C4 AKAP5 MUCL1
Column: medi-104-e44002-s001.xlsx-Supplementary_table_6-Gene_776

Genes (8): CETN2 VPS37C CALM1 PPM1D MED14 OR6C2 RASGRP1 NR3C2
Column: medi-104-e44002-s001.xlsx-Supplementary_table_6-Gene_777

Genes (8): MAP3K3 CPAP OR10A7 TRIAP1 UHRF2 POLR2G CFL1 PAK2
Column: medi-104-e44002-s001.xlsx-Supplementary_table_6-Gene_778

Genes (9): CDKN2A RASGEF1A GPBAR1 POU4F1 KRTAP9-7 SLC3A2 HLA-DMB RAB37 ZNF160
Column: medi-104-e44002-s001.xlsx-Supplementary_table_6-Gene_779

Genes (8): H2AC6 RPSA MYD88 TCF7L1 CCR8 FBXO10 H3C14 ZNF415
Column: medi-104-e44002-s001.xlsx-Supplementary_table_6-Gene_780

Genes (7): CTNNB1 JMY RELA ZNF692 H3C15 OR1E1 ASB6
Column: medi-104-e44002-s001.xlsx-Supplementary_table_6-Gene_781

Genes (9): JUNB SEC16A ADIPOQ PTPN20 KCTD7 HPSE RBPJ OR3A1 ZNF547
Column: medi-104-e44002-s001.xlsx-Supplementary_table_6-Gene_782

Genes (8): PSMB8 HSPA6 LMBRD1 ZNF439 ZNF773 DPH7 F2 POLR2A
Column: medi-104-e44002-s001.xlsx-Supplementary_table_6-Gene_783

Genes (9): COMMD3 ZNF776 RRH HLA-DRA ZNF440 C1QB KIR2DL3 MGAT2 ZNF467
Column: medi-104-e44002-s001.xlsx-Supplementary_table_6-Gene_784

Genes (9): C1QA AGER FZD2 SOX2 TUBA4B ST8SIA6 MMADHC ZNF562 ZNF256
Column: medi-104-e44002-s001.xlsx-Supplementary_table_6-Gene_785

Genes (8): SFTPC SIAH2 ZNF561 FUOM OR6K6 HLA-C CAMK4 OLR1
Column: medi-104-e44002-s001.xlsx-Supplementary_table_6-Gene_786

Genes (8): FEN1 ZNF584 OR10Q1 DDX4 ARFGAP2 SLC2A4 HLA-E RNASE8
Column: medi-104-e44002-s001.xlsx-Supplementary_table_6-Gene_787

Genes (9): RAD17 LILRA6 UNC5C INCENP SSTR2 ZNF274 SAA1 TRIM10 SLC20A2
Column: medi-104-e44002-s001.xlsx-Supplementary_table_6-Gene_788

Genes (9): OR2A4 RGMA TRIM31 BCL2L11 PSMD1 STAT3 UBE2V1 ZIK1 COMMD7
Column: medi-104-e44002-s001.xlsx-Supplementary_table_6-Gene_789

Genes (8): CACNB4 CNTN5 HLA-G SMARCA5 OR10K2 SFTPB MUC13 HDAC3
Column: medi-104-e44002-s001.xlsx-Supplementary_table_6-Gene_790

Genes (8): FES CHRM4 MAP2K1 JUP DCUN1D2 RANBP2 HLA-F RHNO1
Column: medi-104-e44002-s001.xlsx-Supplementary_table_6-Gene_791

Genes (9): IRS1 SLCO4C1 NR4A2 LYN ZNF540 EEF1AKMT1 LIMK2 S1PR5 IL31
Column: medi-104-e44002-s001.xlsx-Supplementary_table_6-Gene_792

Genes (9): TLR10 ZNF570 EPHB3 PSMB10 MIA2 GTF2E1 AGTR2 MECP2 SIGLEC12
Column: medi-104-e44002-s001.xlsx-Supplementary_table_6-Gene_793

Genes (9): KCTD15 KRTAP11-1 LYPD1 SLC25A6 CTSO TLR1 RRM2 OR51E1 CRLF2
Column: medi-104-e44002-s001.xlsx-Supplementary_table_6-Gene_794

Genes (9): TUBB3 TLR6 PTEN HFE CHST14 HOXB4 CXCR2 ZNF599 LYPD6B
Column: medi-104-e44002-s001.xlsx-Supplementary_table_6-Gene_795

Genes (9): ABCA6 OXTR ZNF556 SLC33A1 MRC1 PRSS23 PELI3 MAFA HLA-B
Column: medi-104-e44002-s001.xlsx-Supplementary_table_6-Gene_796

Genes (9): ASZ1 HRAS ZNF554 RPS17 SIN3A TUBB8 OR56B4 SEC24D HLA-A
Column: medi-104-e44002-s001.xlsx-Supplementary_table_6-Gene_797

Genes (8): CYCS SDC2 KRTAP13-2 GAN UBC OR56A1 ELOC DHX36
Column: medi-104-e44002-s001.xlsx-Supplementary_table_6-Gene_798

Genes (8): TP53RK THRB DYNLL2 MUC15 OR52E4 RPL35A PSMA8 TRAF6
Column: medi-104-e44002-s001.xlsx-Supplementary_table_6-Gene_799

Genes (8): RNF115 NGLY1 BANP ANTXR1 ZNF18 OR52N2 AP2A2 PSMD2
Column: medi-104-e44002-s001.xlsx-Supplementary_table_6-Gene_800

Genes (9): GTF3C6 NUP62 ANK3 OR52N1 TBC1D10C DCXR SEC22B RAD9A EPHA10
Column: medi-104-e44002-s001.xlsx-Supplementary_table_6-Gene_801

Genes (9): NRG4 ZNF738 ADAMTS12 OR52N5 FBXO17 NRAS MOV10 RAB6A H3C13
Column: medi-104-e44002-s001.xlsx-Supplementary_table_6-Gene_802

Genes (9): ZNF596 KRTAP8-1 CHUK IKBKG OR56B1 BTD CNOT8 NR3C2 BAIAP2
Column: medi-104-e44002-s001.xlsx-Supplementary_table_6-Gene_803

Genes (8): TUBA8 CHRM2 ITIH2 YES1 RARG SETD9 MUC17 GBP7
Column: medi-104-e44002-s001.xlsx-Supplementary_table_6-Gene_804

Genes (8): SCN5A ZNF621 MUC3A LAT OR52N4 NUP205 KCMF1 KIN
Column: medi-104-e44002-s001.xlsx-Supplementary_table_6-Gene_805

Genes (8): DEFB104A PIGF ACTG1 GUSB IRF9 KAT5 F2R PPARGC1B
Column: medi-104-e44002-s001.xlsx-Supplementary_table_6-Gene_806

Genes (9): DEFB103A IFNA7 PSMB3 RNF144A PENK LSM11 PDCD6IP ZNF680 KRTAP20-2
Column: medi-104-e44002-s001.xlsx-Supplementary_table_6-Gene_807

Genes (9): FBXO4 TNFRSF25 ESRRA MED7 GLB1 ORAI1 CNTN2 C8G OR5AK2
Column: medi-104-e44002-s001.xlsx-Supplementary_table_6-Gene_808

Genes (8): OR5M8 MUC20 IFI30 TUBA3E ZNF483 RRAGA KCNQ3 UBB
Column: medi-104-e44002-s001.xlsx-Supplementary_table_6-Gene_809

Genes (8): MGAT5 PCGF6 CCL13 H2AC20 DPP7 CD14 VAMP2 SMARCC1
Column: medi-104-e44002-s001.xlsx-Supplementary_table_6-Gene_810

Genes (8): TDRD9 CEBPD RPS9 UTS2R ZNF417 DEFB104B TGOLN2 SLIT3
Column: medi-104-e44002-s001.xlsx-Supplementary_table_6-Gene_811

Genes (8): OR6T1 TNFRSF10D EFNA5 C1GALT1C1 UBA52 RHOG ATAD2 XRCC4
Column: medi-104-e44002-s001.xlsx-Supplementary_table_6-Gene_812

Genes (8): PSMB11 FBXO32 MUC7 TNFRSF10C USP12 OR8D4 KRTAP19-1 ANO6
Column: medi-104-e44002-s001.xlsx-Supplementary_table_6-Gene_813

Genes (8): OR52D1 RPS6KA3 HLA-DPB1 GAA PSMD1 SPARCL1 PKP3 ZNF689
Column: medi-104-e44002-s001.xlsx-Supplementary_table_6-Gene_814

Genes (8): OR52H1 DEFB103B BRPF1 PLK3 DMP1 KSR2 MAML2 LTA
Column: medi-104-e44002-s001.xlsx-Supplementary_table_6-Gene_815

Genes (8): NELL2 P2RY13 DEFB4B HLA-DRB4 MEPE FGG SST ZNF791
Column: medi-104-e44002-s001.xlsx-Supplementary_table_6-Gene_816

Genes (8): SAR1B MED12 OR8H1 PHC3 SEC13 FGA CD19 LTB
Column: medi-104-e44002-s001.xlsx-Supplementary_table_6-Gene_817

Genes (8): RAB3C OR5T1 ATOX1 IFNA14 FGB CBX2 H2BC21 KIT
Column: medi-104-e44002-s001.xlsx-Supplementary_table_6-Gene_818

Genes (8): RANBP2 MGA ZNF19 OR5T2 JUN PIK3CD HLA-DPA1 KRTAP6-1
Column: medi-104-e44002-s001.xlsx-Supplementary_table_6-Gene_819

Genes (8): OR2Z1 NR4A2 HLA-DQB2 RFX6 DEFB114 HDAC3 RNF111 EXO1
Column: medi-104-e44002-s001.xlsx-Supplementary_table_6-Gene_820

Genes (8): OR8K5 TNF SKI PAH INO80C ZNF266 POLR2L ROBO2
Column: medi-104-e44002-s001.xlsx-Supplementary_table_6-Gene_821

Genes (8): TRIM63 NR1D2 NUS1 GRB2 IFNA13 RPS21 KRT76 OR8H3
Column: medi-104-e44002-s001.xlsx-Supplementary_table_6-Gene_822

Genes (8): TRIM26 OR8H2 FANCC PTEN ATR ASB17 RPS27L UBE2N
Column: medi-104-e44002-s001.xlsx-Supplementary_table_6-Gene_823

Genes (8): OR5AS1 PSMD2 H2BC13 RPS7 AUTS2 IMPDH2 THY1 IFNA17
Column: medi-104-e44002-s001.xlsx-Supplementary_table_6-Gene_824

Genes (8): SCN10A OR6S1 CALML5 CYP4F22 IFNA4 DDIT3 H2BC5 OTULIN
Column: medi-104-e44002-s001.xlsx-Supplementary_table_6-Gene_825

Genes (8): HLA-DQA2 CD8B TOMM70 NPPA MAPK11 OR4C6 DEFB125 CDC25C
Column: medi-104-e44002-s001.xlsx-Supplementary_table_6-Gene_826

Genes (8): TNFSF12 OR4P4 KRT6B MED16 CPN2 DPAGT1 UCHL1 H4C8
Column: medi-104-e44002-s001.xlsx-Supplementary_table_6-Gene_827

Genes (8): CNOT11 BSG OR4C15 CD300LB TLR9 NR2F2 MIA3 CCNE2
Column: medi-104-e44002-s001.xlsx-Supplementary_table_6-Gene_828

Genes (8): ZNF519 ELOC PINK1 OR4A15 PSMB9 PSMD13 ALG14 FUCA1
Column: medi-104-e44002-s001.xlsx-Supplementary_table_6-Gene_829

Genes (8): PSMA8 OR4A16 TNFRSF13B PTPN11 PBX1 SMAD2 RUNX1 NHERF4
Column: medi-104-e44002-s001.xlsx-Supplementary_table_6-Gene_830

Genes (8): MUCL1 OR52K2 FCER1A PSMD4 ZNF25 KRT79 ADAMTS1 MIF
Column: medi-104-e44002-s001.xlsx-Supplementary_table_6-Gene_831

Genes (8): CNTF ABCA13 RMI2 RPL38 KRTAP5-5 OR52A1 ADAMTS5 PSMB4
Column: medi-104-e44002-s001.xlsx-Supplementary_table_6-Gene_832

Genes (8): BTG2 OR6B2 ZNF77 XPC TNFRSF6B CYP7B1 IRS2 ITLN1
Column: medi-104-e44002-s001.xlsx-Supplementary_table_6-Gene_833

Genes (8): NR2F1 DPH3 LCE3A MED8 MYD88 OR5P3 F2 IL10RB
Column: medi-104-e44002-s001.xlsx-Supplementary_table_6-Gene_834

Genes (8): LCE3E AGRP RELA ZNF169 GSTA2 KPNA2 PAK2 RAB6B
Column: medi-104-e44002-s001.xlsx-Supplementary_table_6-Gene_835

Genes (8): UBE2V1 FBXL18 OR2V2 SFN DEFB124 KRT73 ADAMTS20 ZNF230
Column: medi-104-e44002-s001.xlsx-Supplementary_table_6-Gene_836

Genes (8): USP25 ZNF613 LYN ZNF222 KRT5 TNKS DEFB123 PLCB1
Column: medi-104-e44002-s001.xlsx-Supplementary_table_6-Gene_837

Genes (7): GRIA1 YES1 TRIM34 RXFP3 PIP5K1C MAP3K11 ZNF221
Column: medi-104-e44002-s001.xlsx-Supplementary_table_6-Gene_838

Genes (8): OR10G7 GPX2 DEFB119 LCE5A DAG1 NUP205 ZNF233 ITGB3
Column: medi-104-e44002-s001.xlsx-Supplementary_table_6-Gene_839

Genes (7): CXCR2 OTOA LCE1E FOXG1 ZNF235 GH1 CSPG4
Column: medi-104-e44002-s001.xlsx-Supplementary_table_6-Gene_840

Genes (8): RXRA RNF20 ZNF135 DEFB112 SSU72 GALR2 PC IKBKG
Column: medi-104-e44002-s001.xlsx-Supplementary_table_6-Gene_841

Genes (8): RRAGA COX8A KRT26 RGS6 CCL5 NR2F6 MUC16 PSMD1
Column: medi-104-e44002-s001.xlsx-Supplementary_table_6-Gene_842

Genes (8): U2AF1 RAP2B HCAR2 KRT10 BDNF POM121C MUC13 RAET1L
Column: medi-104-e44002-s001.xlsx-Supplementary_table_6-Gene_843

Genes (8): G6PD STAT5B CDK5R1 OR2T29 RNF135 RAB39B KRT3 GRIN2B
Column: medi-104-e44002-s001.xlsx-Supplementary_table_6-Gene_844

Genes (8): IST1 OR4F15 RPS23 H3C8 ADAMTS3 SLC38A9 TLR10 ZNF208
Column: medi-104-e44002-s001.xlsx-Supplementary_table_6-Gene_845

Genes (8): H3C6 ADAMTSL3 KLK12 ZNF761 RGS7 TOP3A TLR1 UBA7
Column: medi-104-e44002-s001.xlsx-Supplementary_table_6-Gene_846

Genes (8): OR1G1 ATP6AP2 TLR6 TGIF1 KRT16 CCL4 ART3 ZNF714
Column: medi-104-e44002-s001.xlsx-Supplementary_table_6-Gene_847

Genes (8): NR2C2 GPC6 C1S H3C11 USP16 LCE1A SLC6A19 MED27
Column: medi-104-e44002-s001.xlsx-Supplementary_table_6-Gene_848

Genes (8): TBL1XR1 ANKRD9 KRT14 LIG4 CHTOP ANXA2 H3C1 ARHGEF37
Column: medi-104-e44002-s001.xlsx-Supplementary_table_6-Gene_849

Paper: PMC12384828 (part 19 of 21)
